Paper: PMC3107368
Source: Rummagene, which extracts columns of genes from supplementary tables. Genes are given as human symbols even where the study used another organism, and not in the table's order.

Column: v1.xml-Table_III-Subject; v1.xml-Table_IV-Subject
Genes (8): C4A C5 C3 C12orf57 C7 C9 C2 C6
